Paper: PMC12176592
Source: Rummagene, which extracts columns of genes from supplementary tables. Genes are given as human symbols even where the study used another organism, and not in the table's order.

Column: fimmu-16-1564288.nxml-Table_2-Gene
Genes (7): CCR1 CSF1R FCER1G FCGR3A HCK SPI1 VAV1
